Paper: PMC2880985
Source: Rummagene, which extracts columns of genes from supplementary tables. Genes are given as human symbols even where the study used another organism, and not in the table's order.

Column: 1471-2148-10-139-S1.DOCX-0-Gene
Caption: is compared to a χ2 distribution with 2 degrees of freedom, critical values 5.99, 9.2**1**  Additional file 1Supplementary Table 1: Model Parameter Estimates, dN/dS Ratios, Log Likelihood Values and Test Statistics for PAML Site Models. Summary of results for all PAML hypothesis testing using site models. Includes significant and non-significant results  Click here for file
Genes (10): CCR7, CCR2, CCR4, CCR3, CCR9, CCR6, CCR5, CCR10, CCR8, CCR1
